Paper: PMC11395957
Gene lists read by software from the paper's tables and supplementary files (Rummagene). Names were converted to human gene symbols, whatever the organism studied; row order is not kept.

Column: ijms-25-09756.nxml-Table_4-Candidate_Gene
Genes (15): APOBEC3G, CDK16, FBXL4, FNDC4, GPR85, HCN1, HIC2, INHBA, IQCM, NARS1, OGFOD1, PLXNB3, RBSN, SRFBP1, TMEM164

Column: ijms-25-09756.nxml-Table_5-Candidate_Gene
Genes (34): ACVR1, ACVR1C, ACVR2A, ARID3C, ARL6IP6, BAZ2B, CXCR4, CYTIP, DNAJC17, GALNT13, GALR2, GPD2, HTR4, INA, INSIG2, KALRN, KCNH7, KCNJ3, KYNU, LYPD6, MARCHF7, MARCKS, MYLK, NR4A2, QTMAN, RPRM, TANC1, TBR1, THSD7B, TOP1MT, WDSUB1, XKR4, ZEB2, ZNF536
